Paper: PMC6543083
Gene lists read by software from the paper's tables and supplementary files (Rummagene). Names were converted to human gene symbols, whatever the organism studied; row order is not kept.

Column: main.nxml--FCT
Caption: are different types of zeolite in function to Si/Al ratio and their main cations (**Table 3**)  Type of zeolite in function to Si/Al ratio and their main cations [12]ANACHAHEUMORPHILAUNATERIFAUFER
Genes (7): BRD2, FER, FAU, BTG3, OPRM1, TCFL5, GPI
